Paper: PMC9533616
Source: Rummagene, which extracts columns of genes from supplementary tables. Genes are given as human symbols even where the study used another organism, and not in the table's order.

Column: 11658_2022_Article_385.nxml--Related_genes
Caption: are listed in Tables 1, 2, 3, 4, 5, 6, 7, 8, 9, 10, **11**  Functional characterization of PVT1 in tumors of other systemsMEF2C/UPF1GREM1PTBP1TMBIM6HNF1BAtg7/Beclin1ELF4/SOX2BCL2TSHRIGF1RPAK3HK2ERGc-MET/PI3K/AKTWAVE1
Genes (13): BCL2 ERG GREM1 HK2 HNF1B IGF1R MEF2C PAK3 PTBP1 TMBIM6 TSHR UPF1 WASF1
